Source: Rummagene, which extracts columns of genes from supplementary tables. Genes are given as human symbols even where the study used another organism, and not in the table's order.

Genes (15): FRAS1 ITPR3 ULK4 HAO1 CCDC50 MND1 BRIP1 FBXW7 RBM46 SPATA17 SPINK6 PRNP BMP2 SLC25A24 DCHS2
Column: DataSheet1.docx-3-Nearest_gene
Caption: Click here for additional data file

Paper: PMC8542986
